Paper: PMC12356745 (part 1 of 8)
Source: Rummagene, which extracts columns of genes from supplementary tables. Genes are given as human symbols even where the study used another organism, and not in the table's order.

Column: 12015_2025_10896_MOESM2_ESM.pdf-0-Name; 12015_2025_10896_MOESM2_ESM.pdf-449-ENSEMBL
Genes (45): ACAP3 AGRN ANKRD65 ATAD3A ATAD3B ATAD3C AURKAIP1 B3GALT6 C1QTNF12 C1orf159 CCNL2 CDK11A CDK11B CPTP DVL1 FNDC10 HES4 INTS11 ISG15 KLHL17 MIB2 MMP23B MRPL20 MXRA8 NOC2L OR4F16 OR4F29 OR4F5 PERM1 PLEKHN1 PUSL1 RNF223 SAMD11 SCNN1D SDF4 SLC35E2B SSU72 TAS1R3 TMEM240 TMEM278 TNFRSF18 TNFRSF4 TTLL10 UBE2J2 VWA1

Column: 12015_2025_10896_MOESM2_ESM.pdf-1-NADK; 12015_2025_10896_MOESM2_ESM.pdf-450-ENSG00000008130
Genes (44): ACOT7 ACTRT2 AJAP1 ARHGEF16 C1orf174 CALML6 CCDC27 CEP104 CFAP74 CHD5 DFFB ESPN FAAP20 GABRD GNB1 GPR153 HES2 HES3 HES5 ICMT KCNAB2 LRRC47 MEGF6 MMEL1 MORN1 NPHP4 PANK4 PEX10 PLCH2 PRDM16 PRKCZ PRXL2B RER1 RNF207 RPL22 SKI SMIM1 TMEM52 TNFRSF14 TNFRSF25 TP73 TPRG1L TTC34 WRAP73

Column: 12015_2025_10896_MOESM2_ESM.pdf-2-PLEKHG5; 12015_2025_10896_MOESM2_ESM.pdf-451-ENSG00000171680
Genes (46): CA6 CAMTA1 CASZ1 CENPS CENPS-CORT CIROZ CLSTN1 CORT CTNNBIP1 DFFA DNAJC11 ENO1 ERRFI1 EXOSC10 GPR157 H6PD KIF1B KLHL21 LZIC MASP2 MTOR NMNAT1 NOL9 PARK7 PER3 PEX14 PGD PHF13 PIK3CD RBP7 RERE SLC25A33 SLC2A5 SLC2A7 SLC45A1 SPSB1 SRM TARDBP TAS1R1 THAP3 TMEM201 TNFRSF9 UBE4B UTS2 VAMP3 ZBTB48

Column: 12015_2025_10896_MOESM2_ESM.pdf-3-ANGPTL7; 12015_2025_10896_MOESM2_ESM.pdf-452-ENSG00000171819
Genes (47): AADACL3 AADACL4 AGTRAP C1orf167 CFAP107 CLCN6 DHRS3 DISP3 DRAXIN FBXO2 FBXO44 FBXO6 HNRNPCL1 HNRNPCL2 HNRNPCL3 HNRNPCL4 KIAA2013 MAD2L2 MFN2 MIIP MTHFR NPPA NPPB PLOD1 PRAMEF1 PRAMEF10 PRAMEF11 PRAMEF12 PRAMEF13 PRAMEF14 PRAMEF15 PRAMEF18 PRAMEF2 PRAMEF25 PRAMEF26 PRAMEF27 PRAMEF33 PRAMEF4 PRAMEF5 PRAMEF6 PRAMEF7 PRAMEF8 PRAMEF9 TNFRSF1B TNFRSF8 UBIAD1 VPS13D

Column: 12015_2025_10896_MOESM2_ESM.pdf-4-PRAMEF19; 12015_2025_10896_MOESM2_ESM.pdf-453-ENSG00000204480
Genes (45): AGMAT ARHGEF19 ATP13A2 CASP9 CELA2A CELA2B CLCNKA CLCNKB CPLANE2 CROCC CTRC DDI2 DNAJC16 EFHD2 EPHA2 FAM131C FBLIM1 FBXO42 FHAD1 HSPB7 KAZN LRRC38 MFAP2 NBPF1 NECAP2 PADI1 PADI2 PADI3 PADI4 PADI6 PDPN PLEKHM2 PRAMEF17 PRAMEF20 PRDM2 SDHB SLC25A34 SPATA21 SPEN SRARP SZRD1 TMEM51 TMEM82 UQCRHL ZBTB17

Column: 12015_2025_10896_MOESM2_ESM.pdf-5-RCC2
Genes (44): ACTL8 AKR7A2 AKR7A3 AKR7L ALDH4A1 ALPL ARHGEF10L CAMK2N1 CAPZB CDA DDOST ECE1 EIF4G3 EMC1 FAM43B HP1BP3 HTR6 IFFO2 IGSF21 KIF17 KLHDC7A MICOS10 MRTO4 MUL1 NBL1 NBPF3 OTUD3 PAX7 PINK1 PLA2G2A PLA2G2C PLA2G2D PLA2G2E PLA2G2F PLA2G5 RAP1GAP RNF186 SH2D5 SLC66A1 TAS1R2 TMCO4 UBR4 UBXN10 VWA5B1

Column: 12015_2025_10896_MOESM2_ESM.pdf-6-USP48; 12015_2025_10896_MOESM2_ESM.pdf-455-ENSG00000090686
Genes (43): ASAP3 C1QA C1QB C1QC CDC42 CELA3A CELA3B CLIC4 CNR2 E2F2 ELOA EPHA8 EPHB2 FUCA1 GALE GRHL3 HMGCL HNRNPR HSPG2 HTR1D ID3 IFNLR1 IL22RA1 KDM1A LACTBL1 LDLRAD2 LUZP1 LYPLA2 MYOM3 NCMAP NIPAL3 PITHD1 PNRC2 RCAN3 RPL11 SRRM1 SRSF10 STPG1 TCEA3 TEX46 WNT4 ZBTB40 ZNF436

Column: 12015_2025_10896_MOESM2_ESM.pdf-7-RUNX3; 12015_2025_10896_MOESM2_ESM.pdf-456-ENSG00000020633
Genes (46): ARID1A AUNIP C1orf232 CATSPER4 CD52 CEP85 CNKSR1 CRYBG2 DHDDS EXTL1 FAM110D GPATCH3 GPN2 HMGN2 KDF1 LDLRAP1 LIN28A MACO1 MAN1C1 MTFR1L NR0B2 NUDC PAFAH2 PAQR7 PDIK1L PIGV RHCE RHD RPS6KA1 RSRP1 SELENON SFN SH3BGRL3 SLC30A2 SLC9A1 STMN1 SYF2 TENT5B TMEM50A TRIM63 TRNP1 UBXN11 ZDHHC18 ZNF593 ZNF593OS ZNF683

Column: 12015_2025_10896_MOESM2_ESM.pdf-8-WDTC1; 12015_2025_10896_MOESM2_ESM.pdf-457-ENSG00000142784
Genes (45): AHDC1 ATP5IF1 CD164L2 DNAJC8 EPB41 EYA3 FABP3 FAM76A FCN3 FGR GMEB1 GPR3 IFI6 LAPTM5 MAP3K6 MATN1 MECR MED18 NKAIN1 OPRD1 PHACTR4 PPP1R8 PTAFR PTPRU PUM1 RAB42 RCC1 RPA2 SDC3 SERINC2 SESN2 SMPDL3B SNRNP40 SRSF4 STX12 SYTL1 TAF12 THEMIS2 TMEM200B TMEM222 TRNAU1AP WASF2 XKR8 YTHDF2 ZCCHC17

Column: 12015_2025_10896_MOESM2_ESM.pdf-9-TINAGL1
Genes (42): A3GALT2 ADGRB2 AK2 AZIN2 BSDC1 CCDC28B COL16A1 CSMD2 DCDC2B EIF3I FAM167B FAM229A FNDC5 HCRTR1 HDAC1 HPCA IQCC KHDRBS1 KPNA6 LCK MARCKSL1 NHSL3 PEF1 PHC2 PTP4A2 RBBP4 RNF19B S100PBP SPOCD1 SYNC TMEM234 TMEM39B TMEM54 TRIM62 TSLIG1 TSSK3 TXLNA YARS1 ZBTB8A ZBTB8B ZNF362 ZSCAN20

Column: 12015_2025_10896_MOESM2_ESM.pdf-10-HMGB4; 12015_2025_10896_MOESM2_ESM.pdf-459-ENSG00000176256
Genes (45): ADPRS AGO1 AGO3 AGO4 AIRIM C1orf216 C1orf94 CDCA8 CLSPN COL8A2 CSF3R DLGAP3 DNALI1 EPHA10 EVA1B GJA4 GJB3 GJB4 GJB5 GNL2 GRIK3 KIAA0319L LSM10 MANEAL MAP7D1 MEAF6 MNMIP1 MRPS15 NCDN OSCP1 PSMB2 RSPO1 SFPQ SMIM12 SNIP1 STK40 TEKT2 TFAP2E THRAP3 TMEM35B TRAPPC3 ZC3H12A ZMYM1 ZMYM4 ZMYM6

Column: 12015_2025_10896_MOESM2_ESM.pdf-11-YRDC; 12015_2025_10896_MOESM2_ESM.pdf-460-ENSG00000196449
Genes (45): AKIRIN1 BMP8A BMP8B C1orf122 CAP1 CITED4 COL9A2 CTPS1 EDN2 EXO5 FHL3 FOXO6 GJA9 HEYL HPCAL4 INPP5B KCNQ4 MACF1 MFSD2A MTF1 MYCBP MYCL NDUFS5 NFYC NT5C1A OXCT2 PABPC4 POU3F1 PPIE PPT1 RHBDL2 RIMS3 RLF RRAGC SCMH1 SF3A3 SLFNL1 SMAP2 TMCO2 TRIT1 UTP11 ZFP69 ZFP69B ZMPSTE24 ZNF684

Column: 12015_2025_10896_MOESM2_ESM.pdf-12-HIVEP3
Genes (44): ARTN ATP6V0B B4GALT2 C1orf210 C1orf50 CCDC24 CCDC30 CDC20 CFAP144 CFAP57 CLDN19 DMAP1 DPH2 EBNA1BP2 ELOVL1 ERI3 ERMAP FOXJ3 GUCA2A GUCA2B HYI IPO13 KDM4A KLF17 KLF18 MED8 MPL P3H1 PPCS PPIH PTPRF RIMKLA RNF220 SLC2A1 SLC6A9 ST3GAL3 SVBP SZT2 TIE1 TMEM125 TMEM269 YBX1 ZMYND12 ZNF691

Column: 12015_2025_10896_MOESM2_ESM.pdf-13-TMEM53
Genes (45): AKR1A1 ARMH1 ATPAF1 BEST4 BTBD19 CCDC163 CCDC17 CYP4B1 DMBX1 DYNLT4 EFCAB14 EIF2B3 FAAH GPBP1L1 HECTD3 HPDL KIF2C KLHL27 KNCN LRRC41 LURAP1 MAST2 MKNK1 MMACHC MOB3C MUTYH NASP NSUN4 P3R3URF PIK3R3 PLK3 POMGNT1 PRDX1 PTCH2 RAD54L RPS8 TESK2 TEX38 TMEM275 TMEM69 TOE1 TSPAN1 UQCRH UROD ZSWIM5

Column: 12015_2025_10896_MOESM2_ESM.pdf-14-CYP4A11; 12015_2025_10896_MOESM2_ESM.pdf-463-ENSG00000187048
Genes (43): AGBL4 BEND5 BTF3L4 C1orf185 CC2D1B CDKN2C CMPK1 COA7 CPT2 CYP4A22 CYP4X1 CYP4Z1 DMRTA2 ECHDC2 ELAVL4 EPS15 FAF1 FOXD2 FOXE3 GPX7 KTI12 NRDC ORC1 OSBPL9 PDZK1IP1 PODN PRPF38A RAB3B RNF11 SCP2 SHISAL2A SLC1A7 SLC5A9 SPATA6 STIL TAL1 TRABD2B TTC39A TUT4 TXNDC12 ZFYVE9 ZYG11A ZYG11B

Column: 12015_2025_10896_MOESM2_ESM.pdf-15-CZIB; 12015_2025_10896_MOESM2_ESM.pdf-464-ENSG00000162384
Genes (42): ACOT11 BSND C1orf87 C8A C8B CDCP2 CIMAP2 CYB5R5 CYP2J2 DAB1 DHCR24 DIO1 DMRTB1 FAM151A FGGY FYB2 GLIS1 HOOK1 IFT25 JUN LDLRAD1 LRP8 LRRC42 MAGOH MROH7 MRPL37 MYSM1 NDC1 OMA1 PARS2 PCSK9 PLPP3 PRKAA2 SSBP3 TACSTD2 TCEANC2 TMEM59 TMEM61 TTC22 TTC4 USP24 YIPF1

Column: 12015_2025_10896_MOESM2_ESM.pdf-16-NFIA; 12015_2025_10896_MOESM2_ESM.pdf-465-ENSG00000162599
Genes (46): AK4 ALG6 ANGPTL3 ANKRD13C ATG4C C1orf141 CACHD1 CTH DEPDC1 DIRAS3 DNAI4 DNAJC6 DOCK7 DYNLT5 EFCAB7 FOXD3 GADD45A GNG12 IL12RB2 IL23R INSL5 ITGB3BP JAK1 KANK4 L1TD1 LEPR LEPROT LRRC40 LRRC7 MIER1 PATJ PDE4B PGM1 PTGER3 RAVER2 ROR1 RPE65 SERBP1 SGIP1 SLC35D1 SRSF11 TM2D1 UBE2U USP1 WLS ZRANB2

Column: 12015_2025_10896_MOESM2_ESM.pdf-17-NEGR1; 12015_2025_10896_MOESM2_ESM.pdf-466-ENSG00000172260
Genes (45): ACADM ADGRL2 ADGRL4 AK5 ASB17 C1orf52 CRYZ CTBS DNAI3 DNAJB4 DNASE2B ERICH3 FPGT FPGT-TNNI3K FUBP1 GIPC2 GNG5 IFI44 IFI44L LHX8 LPAR3 LRRC53 LRRIQ3 MCOLN2 MCOLN3 MIGA1 MSH4 NEXN PIGK PRKACB PTGFR RABGGTB RPF1 SAMD13 SLC44A5 SPATA1 SSX2IP ST6GALNAC3 ST6GALNAC5 SYDE2 TNNI3K TTLL7 TYW3 USP33 ZZZ3

Column: 12015_2025_10896_MOESM2_ESM.pdf-18-BCL10
Genes (43): BARHL2 BRDT BTBD8 C1orf146 CCN1 CDC7 CLCA1 CLCA2 CLCA4 COL24A1 DDAH1 DIPK1A EPHX4 EVI5 GBP1 GBP2 GBP3 GBP4 GBP5 GBP6 GBP7 GFI1 GLMN GTF2B HFM1 HS2ST1 KYAT3 LMO4 LRRC8B LRRC8C LRRC8D ODF2L PKN2 RBMXL1 RPAP2 RPL5 SELENOF SETSIP SH3GLB1 TGFBR3 ZNF326 ZNF644 ZNHIT6

Column: 12015_2025_10896_MOESM2_ESM.pdf-19-MTF2
Genes (44): ABCA4 ABCD3 AGL ALG14 AMY1A AMY2A AMY2B ARHGAP29 BCAR3 CCDC18 CDC14A CNN3 COL11A1 DBT DNTTIP2 DPH5 DPYD DR1 EXTL2 F3 FNBP1L FRRS1 GCLM GPR88 LRRC39 OLFM3 PALMD PLPPR4 PLPPR5 PTBP2 RNPC3 RTCA RWDD3 S1PR1 SASS6 SLC30A7 SLC35A3 SLC44A3 SLC71A1 SNX7 TLCD4 TMED5 TRMT13 VCAM1

Column: 12015_2025_10896_MOESM2_ESM.pdf-20-AMY1B; 12015_2025_10896_MOESM2_ESM.pdf-469-ENSG00000174876
Genes (47): AHCYL1 AKNAD1 ALX3 AMIGO1 AMPD2 AMY1C ATXN7L2 CELSR2 CFAP276 CLCC1 CSF1 CYB561D1 EEIG2 ELAPOR1 EPS8L3 FNDC7 GNAI3 GNAT2 GPR61 GPSM2 GSTM1 GSTM2 GSTM3 GSTM4 GSTM5 HENMT1 KCNC4 MYBPHL NBPF4 NBPF6 NTNG1 PRMT6 PRPF38B PSMA5 PSRC1 SARS1 SLC25A24 SLC6A17 SORT1 STRIP1 STXBP3 SYPL2 TAF13 TMEM167B UBL4B VAV3 WDR47

Column: 12015_2025_10896_MOESM2_ESM.pdf-21-RBM15; 12015_2025_10896_MOESM2_ESM.pdf-470-ENSG00000162775
Genes (46): ADORA3 AP4B1 ATP5PB BCAS2 BCL2L15 C1orf162 CAPZA1 CD53 CEPT1 CHI3L2 CHIA CIMAP3 CTTNBP2NL DCLRE1B DDX20 DENND2D DRAM2 HIPK1 INKA2 KCNA10 KCNA2 KCNA3 KCND3 LAMTOR5 LRIF1 LRIG2 MAGI3 MOV10 OLFML3 OVGP1 PHTF1 PPM1J PROK1 PTPN22 RAP1A RHOC RSBN1 SLC16A1 SLC16A4 ST7L SYT6 TAFA3 TMIGD3 TRIM33 WDR77 WNT2B

Column: 12015_2025_10896_MOESM2_ESM.pdf-22-DENND2C; 12015_2025_10896_MOESM2_ESM.pdf-471-ENSG00000175984
Genes (45): ADAM30 AMPD1 ATP1A1 CASQ2 CD101 CD2 CD58 CSDE1 GDAP2 HAO2 HMGCS2 HSD3B1 HSD3B2 IGSF3 MAB21L3 MAN1A2 NBPF26 NBPF8 NGF NHLH2 NOTCH2 NOTCH2NLR NRAS PHGDH PPIAL4A PTGFRN REG4 RUMY2 SEC22B SIKE1 SLC22A15 SPAG17 SRGAP2C SYCP1 TBX15 TENT5C TRIM45 TSHB TSPAN2 TTF2 VANGL1 VTCN1 WARS2 WDR3 ZNF697

Column: 12015_2025_10896_MOESM2_ESM.pdf-23-H3-7
Genes (41): ACP6 ANKRD34A ANKRD35 BCL9 CD160 CHD1L FMO5 GJA5 GJA8 GPHRA GPHRB HJV ITGA10 LIX1L NBPF10 NBPF11 NBPF12 NBPF14 NBPF15 NBPF20 NOTCH2NLA NOTCH2NLB NUDT17 NUDT4B PDZK1 PEX11B PIAS3 POLR3C POLR3GL PPIAL4D PPIAL4E PPIAL4F PPIAL4G PPIAL4H PRKAB2 RBM8A RNF115 RUMY3 RUMY4 SRGAP2B TXNIP

Column: 12015_2025_10896_MOESM2_ESM.pdf-24-PDE4DIP; 12015_2025_10896_MOESM2_ESM.pdf-473-ENSG00000178104
Genes (46): ADAMTSL4 ANP32E ANXA9 APH1A ARNT BOLA1 C1orf54 CA14 CERS2 CIART CTSK CTSS CTXND2 ECM1 ENSA FCGR1A GOLPH3L H2AC18 H2AC19 H2AC20 H2AC21 H2BC18 H2BC21 H3C13 H3C14 H3C15 H4C14 H4C15 HORMAD1 MCL1 MINDY1 MRPS21 MTMR11 NBPF19 NBPF9 NOTCH2NLC OTUD7B PLEKHO1 PPIAL4C PRPF3 RPRD2 SETDB1 SF3B4 SV2A TARS2 VPS45

Column: 12015_2025_10896_MOESM2_ESM.pdf-25-PRUNE1
Genes (47): BNIPL C1orf56 C2CD4D CDC42SE1 CELF3 CGN CRCT1 CRNN FLG FLG2 GABPB2 HRNR LCE3B LCE3C LCE3D LCE3E LCE5A LINGO4 LYSMD1 MLLT11 MRPL9 OAZ3 PI4KB PIP5K1A POGZ PSMB4 PSMD4 RFX5 RIIAD1 RORC RPTN S100A10 S100A11 SCNM1 SELENBP1 SEMA6C SNX27 TCHH TCHHL1 TDRKH THEM4 THEM5 TIPE2 TMOD4 TUFT1 VPS72 ZNF687

Column: 12015_2025_10896_MOESM2_ESM.pdf-26-LCE3A; 12015_2025_10896_MOESM2_ESM.pdf-475-ENSG00000185962
Genes (47): IVL KPLCE KPRP LCE1A LCE1B LCE1C LCE1D LCE1E LCE1F LCE2A LCE2B LCE2C LCE2D LCE4A LCE6A LCE7A LELP1 LORICRIN PGLYRP3 PGLYRP4 PRR9 S100A1 S100A12 S100A13 S100A14 S100A16 S100A2 S100A3 S100A4 S100A5 S100A6 S100A7 S100A7A S100A8 S100A9 SMCP SPRR1A SPRR1B SPRR2A SPRR2B SPRR2D SPRR2E SPRR2F SPRR2G SPRR3 SPRR4 SPRR5

Column: 12015_2025_10896_MOESM2_ESM.pdf-27-CHTOP; 12015_2025_10896_MOESM2_ESM.pdf-476-ENSG00000160679
Genes (45): ADAM15 ADAR AQP10 ATP8B2 CFAP141 CHRNB2 CKS1B CREB3L4 CRTC2 DCST1 DCST2 DENND4B DPM3 EFNA1 EFNA3 EFNA4 EFNA4-EFNA3 FLAD1 GATAD2B HAX1 IL6R ILF2 INTS3 JTB KCNN3 LENEP LTAP1 NPR1 NUP210L PBXIP1 PMVK PYGO2 RAB13 RPS27 SHC1 SHE SLC27A3 SLC39A1 SLC50A1 SNAPIN TDRD10 TPM3 UBAP2L UBE2Q1 ZBTB7B

Column: 12015_2025_10896_MOESM2_ESM.pdf-28-KRTCAP2; 12015_2025_10896_MOESM2_ESM.pdf-477-ENSG00000163463
Genes (45): ARHGEF2 ASH1L BGLAP CCT3 CLK2 DAP3 ENTREP3 FDPS GBA1 GLMP GON4L HCN3 IQGAP3 KHDC4 LAMTOR2 LMNA MEF2D MEX3A MSTO1 MTX1 MUC1 NAXE PAQR6 PKLR PMF1 PMF1-BGLAP RAB25 RHBG RIT1 RUSC1 RXFP4 SCAMP3 SEMA4A SLC25A44 SMG5 SSR2 SYT11 THBS3 TMEM79 TRIM46 TSACC TTC24 UBQLN4 VHLL YY1AP1

Column: 12015_2025_10896_MOESM2_ESM.pdf-29-GPATCH4; 12015_2025_10896_MOESM2_ESM.pdf-478-ENSG00000160818
Genes (47): ARHGEF11 BCAN CD1A CD1B CD1C CD1D CD1E CD5L CRABP2 ETV3 ETV3L FCRL1 FCRL2 FCRL3 FCRL4 FCRL5 HAPLN2 HDGF IFI16 INSRR ISG20L2 KIRREL1 LRRC71 METTL25B MNDA MRPL24 NES NTRK1 OR10K1 OR10K2 OR10R2 OR10T2 OR10X1 OR10Z1 OR6K2 OR6K3 OR6K6 OR6N1 OR6N2 OR6P1 OR6Y1 PEAR1 PRCC PYHIN1 SH2D2A SMIM42 SPTA1

Column: 12015_2025_10896_MOESM2_ESM.pdf-30-PYDC5; 12015_2025_10896_MOESM2_ESM.pdf-479-ENSG00000289721
Genes (42): ACKR1 AIM2 APCS ATP1A2 ATP1A4 CADM3 CASQ1 CD244 CD48 CD84 CFAP45 COPA CRP DCAF8 DUSP23 F11R FCER1A FCRL6 IGSF8 IGSF9 ITLN1 ITLN2 KCNJ10 KCNJ9 LY9 NCSTN NHLH1 OR10J1 OR10J4 OR10J5 PEA15 PEX19 PIGM SLAMF1 SLAMF6 SLAMF7 SLAMF8 SLAMF9 TAGLN2 TSTD1 VANGL2 VSIG8

Column: 12015_2025_10896_MOESM2_ESM.pdf-31-USF1
Genes (45): ADAMTS4 APOA2 ARHGAP30 ATF6 B4GALT3 C1orf226 CCDC190 CFAP126 DDR2 DEDD DUSP12 FCER1G FCGR2A FCGR2B FCGR2C FCGR3A FCGR3B FCRLA FCRLB HSD17B7 HSPA6 KLHDC9 LMX1A MPZ NDUFS2 NECTIN4 NIT1 NOS1AP NR1I3 NUF2 OLFML2B PBX1 PCP4L1 PFDN2 PPOX RGS4 RGS5 SDHC SH2D1B SPATA46 TOMM40L UAP1 UFC1 UHMK1 USP21

Column: 12015_2025_10896_MOESM2_ESM.pdf-32-RXRG; 12015_2025_10896_MOESM2_ESM.pdf-481-ENSG00000143171
Genes (46): ADCY10 ALDH9A1 ATP1B1 BLZF1 CCDC181 CD247 CREG1 DCAF6 DPT F5 FAM78B FIRRM FMO2 FMO3 GORAB GPA33 GPR161 ILDR2 KIFAP3 LRRC52 MAEL METTL18 MGST3 MPC2 MPZL1 MROH9 NME7 NTMT2 POGK POU2F1 PRRX1 RCSD1 SCYL3 SELE SELL SELP SFT2D2 SLC19A2 STYXL2 TADA1 TBX19 TIPRL TMCO1 UCK2 XCL1 XCL2

Column: 12015_2025_10896_MOESM2_ESM.pdf-33-FMO1; 12015_2025_10896_MOESM2_ESM.pdf-482-ENSG00000010932
Genes (44): ABL2 ANGPTL1 ANKRD45 ASTN1 BRINP2 C1orf105 CACYBP CENPL CLEC20A COP1 DARS2 DNM3 FAM20B FASLG FMO4 GPR52 KIAA0040 KLHL20 METTL13 MRPS14 MYOC MYOCOS PAPPA2 PIGC PRDX6 PRRC2C RABGAP1L RALGPS2 RASAL2 RC3H1 SEC16B SERPINC1 SLC9C2 SOAT1 SUCO TEX35 TEX50 TNFSF18 TNFSF4 TNN TNR TOR3A VAMP4 ZBTB37

Column: 12015_2025_10896_MOESM2_ESM.pdf-34-AXDND1; 12015_2025_10896_MOESM2_ESM.pdf-483-ENSG00000162779
Genes (44): ACBD6 APOBEC4 ARPC5 C1orf21 CACNA1E CEP350 COLGALT2 DHX9 EDEM3 FAM163A GLUL HMCN1 IER5 IVNS1ABP KIAA1614 LAMC1 LAMC2 LHX4 MR1 NCF2 NIBAN1 NMNAT2 NPHS2 NPL PRG4 QSOX1 RGL1 RGS16 RGS8 RGSL1 RNASEL RNF2 SHCBP1L SMG7 STX6 SWT1 TDRD5 TEDDM1 TOR1AIP1 TOR1AIP2 TRMT1L TSEN15 XPR1 ZNF648

Column: 12015_2025_10896_MOESM2_ESM.pdf-35-TPR; 12015_2025_10896_MOESM2_ESM.pdf-484-ENSG00000047410
Genes (46): ASCL5 ASPM ATP6V1G3 B3GALT2 BRINP3 C1orf53 CACNA1S CAMSAP2 CDC73 CFH CFHR1 CFHR2 CFHR3 CFHR4 CFHR5 CRB1 DDX59 DENND1B F13B GLRX2 GPR25 IGFN1 INAVA KCNT2 KIF14 KIF21B LHX9 NEK7 NR5A2 ODR4 PDC PKP1 PLA2G4A PTGS2 PTPRC RGS1 RGS13 RGS18 RGS2 RGS21 RO60 TMEM9 TNNT2 UCHL5 ZBTB41 ZNF281

Column: 12015_2025_10896_MOESM2_ESM.pdf-36-LAD1
Genes (46): ADIPOR1 ADORA1 ARL8A ATP2B4 BTG2 CHI3L1 CHIT1 CSRP1 CYB5R1 ELF3 ETNK2 FMOD GOLT1A GPR37L1 IPO9 KDM5B KISS1 KLHL12 LAX1 LGR6 LMOD1 MYBPH MYOG NAV1 OPTC PHLDA3 PIK3C2B PLEKHA6 PPFIA4 PPP1R12B PPP1R15B PRELP PTPN7 RABIF REN RNPEP SHISA4 SNRPE SOX13 SYT2 TIMM17A TMEM183A TNNI1 UBE2T ZBED6 ZC3H11A

Column: 12015_2025_10896_MOESM2_ESM.pdf-37-MDM4; 12015_2025_10896_MOESM2_ESM.pdf-486-ENSG00000198625
Genes (46): AVPR1B BLACAT1 C1orf116 C4BPA C4BPB CD55 CDK18 CNTN2 CR1 CR2 CTSE DSTYK DYRK3 EIF2D ELK4 FCAMR FCMR IKBKE IL10 IL19 IL20 IL24 KLHDC8A LEMD1 LRRN2 MAPKAPK2 NFASC NUAK2 NUCKS1 PFKFB2 PIGR PM20D1 RAB29 RAB7B RASSF5 RBBP5 RHEX RUMY1 SLC26A9 SLC41A1 SLC45A3 SLC60A1 SRGAP2 TMCC2 TMEM81 YOD1

Column: 12015_2025_10896_MOESM2_ESM.pdf-38-CR1L; 12015_2025_10896_MOESM2_ESM.pdf-487-ENSG00000197721
Genes (44): ANGEL2 ATF3 BATF3 C1orf74 CAMK1G CD34 CD46 CENPF DTL ESRRG FLVCR1 G0S2 GARIN4 HHAT HSD11B1 INTS7 IRF6 KCNH1 KCNK2 KCTD3 LAMB3 LPGAT1 NEK2 NENF NSL1 PACC1 PLXNA2 PPP2R5A PROX1 PTPN14 RCOR3 RD3 RPS6KC1 SERTAD4 SLC30A1 SMYD2 SPATA45 SYT14 TATDN3 TRAF3IP3 TRAF5 USH2A UTP25 VASH2

Column: 12015_2025_10896_MOESM2_ESM.pdf-39-GPATCH2; 12015_2025_10896_MOESM2_ESM.pdf-488-ENSG00000092978
Genes (45): AIDA BPNT1 BROX C1orf115 CAPN2 CAPN8 CCDC185 CNIH3 CNIH4 DEGS1 DISP1 DNAH14 DUSP10 ENAH EPHX1 EPRS1 FAM177B FBXO28 HHIPL2 HLX IARS2 LBR LEFTY1 LEFTY2 LYPLAL1 MARK1 MIA3 MTARC1 MTARC2 NVL PYCR2 RAB3GAP2 RRP15 SDE2 SLC30A10 SPATA17 SRP9 SUSD4 TAF1A TGFB2 TLR5 TMEM63A TP53BP2 WDR26 ZC3H11B

Column: 12015_2025_10896_MOESM2_ESM.pdf-40-H3-3A; 12015_2025_10896_MOESM2_ESM.pdf-489-ENSG00000163041
Genes (44): ABCB10 ACBD3 ACTA1 AGT ARF1 ARV1 C1orf198 C1orf35 CAPN9 CCSAP CDC42BPA COG2 COQ8A GALNT2 GJC2 GUK1 H2AC25 H2BC26 H3-4 IBA57 ITPKB JMJD4 LIN9 MIXL1 MRPL55 NUP133 OBSCN PARP1 PGBD5 PRSS38 PSEN2 RAB4A RHOU RNF187 SNAP47 STUM TAF5L TRIM11 TRIM17 TTC13 URB2 WNT3A WNT9A ZNF678

Column: 12015_2025_10896_MOESM2_ESM.pdf-41-FAM89A; 12015_2025_10896_MOESM2_ESM.pdf-490-ENSG00000182118
Genes (44): ACTN2 ARID4B B3GALNT2 CHRM3 COA6 DISC1 EDARADD EGLN1 ERO1B EXOC8 FH FMN2 FSAF1 GGPS1 GNG4 GNPAT GPR137B GREM2 HEATR1 IRF2BP2 KCNK1 KMO LGALS8 LYST MAP10 MAP3K21 MT1HL1 MTR NID1 NTPCR OPN3 PCNX2 RBM34 RGS7 RYR2 SIPA1L2 SLC35F3 SPRTN TARBP1 TBCE TOMM20 TRIM67 TSNAX ZP4

Column: 12015_2025_10896_MOESM2_ESM.pdf-42-CHML; 12015_2025_10896_MOESM2_ESM.pdf-491-ENSG00000203668
Genes (44): ADSS2 AHCTF1 AKT3 BECN2 C1orf202 CATSPERE CEP170 CNST COX20 DESI2 DRC8 EXO1 GCSAML HNRNPU KIF26B MAP1LC3C NLRP3 OR11L1 OR13G1 OR14A16 OR14A2 OR14K1 OR14L1 OR1C1 OR2B11 OR2C3 OR2G2 OR2G3 OR6F1 OR9H1 PLD5 SCCPDH SDCCAG8 SMYD3 SPMIP3 TFB2M VN1R5 WDR64 ZBTB18 ZNF124 ZNF496 ZNF669 ZNF670 ZNF695

Column: 12015_2025_10896_MOESM2_ESM.pdf-43-TRIM58; 12015_2025_10896_MOESM2_ESM.pdf-492-ENSG00000162722
Genes (45): ACP1 ALKAL2 FAM110C LYPD8 OR14C36 OR14I1 OR2AJ1 OR2AK2 OR2G6 OR2L13 OR2L2 OR2L3 OR2L5 OR2L8 OR2M2 OR2M3 OR2M4 OR2M5 OR2M7 OR2T1 OR2T10 OR2T11 OR2T12 OR2T2 OR2T27 OR2T29 OR2T3 OR2T33 OR2T34 OR2T35 OR2T4 OR2T5 OR2T6 OR2T7 OR2T8 OR2W3 PGBD2 PXDN SH3BP5L SH3YL1 SNTG2 TMEM18 TPO ZNF672 ZNF692

Column: 12015_2025_10896_MOESM2_ESM.pdf-44-MYT1L; 12015_2025_10896_MOESM2_ESM.pdf-493-ENSG00000186487
Genes (45): ADAM17 ADI1 ALLC ASAP2 ATP6V1C2 CIMIP5 CMPK2 COLEC11 CPSF3 CYRIA CYS1 DCDC2C DDX1 E2F6 EIPR1 GREB1 GRHL1 HPCAL1 IAH1 ID2 ITGB1BP1 KCNF1 KIDINS220 KLF11 LPIN1 LRATD1 MBOAT2 MYCN NBAS NOL10 NTSR2 ODC1 PDIA6 RNASEH1 RNF144A ROCK2 RPS7 RRM2 RSAD2 SLC66A3 SOX11 TAF1B TRAPPC12 TRIB2 YWHAQ

Column: 12015_2025_10896_MOESM2_ESM.pdf-45-RAD51AP2
Genes (43): ADCY3 APOB ASXL2 ATAD2B CENPO DNAJC27 DNMT3A DTNB EFR3B FAM228A FAM228B FKBP1B GDF7 GEN1 HS1BP3 ITSN2 KCNS3 KIF3C KLHL29 LAPTM4A LDAH MATN3 MFSD2B MSGN1 NCOA1 NT5C1B OSR1 PFN4 POMC PTRHD1 PUM2 RDH14 RHOB SDC1 SF3B6 SMC6 TDRD15 TP53I3 TTC32 UBXN2A VSNL1 WDCP WDR35

Column: 12015_2025_10896_MOESM2_ESM.pdf-46-RAB10; 12015_2025_10896_MOESM2_ESM.pdf-495-ENSG00000084733
Genes (47): ABHD1 ADGRF3 AGBL5 ATRAID CAD CCDC121 CENPA CGREF1 CIB4 CIMIP2C DNAJC5G DPYSL5 DRC1 EIF2B4 EMILIN1 FNDC4 GAREM2 GCKR GPN1 GTF3C2 HADHA HADHB IFT172 KCNK3 KHK KRTCAP3 MAPRE3 MPV17 NRBP1 OST4 OTOF PPM1G PREB PRR30 SELENOI SLC30A3 SLC35F6 SLC5A6 SNX17 SPATA31H1 SUPT7L TCF23 TMEM214 TRIM54 UCN ZNF512 ZNF513

Column: 12015_2025_10896_MOESM2_ESM.pdf-47-SLC4A1AP; 12015_2025_10896_MOESM2_ESM.pdf-496-ENSG00000163798
Genes (43): ALK BABAM2 BIRC6 CAPN13 CAPN14 CEBPZ CEBPZOS CLIP4 CRIM1 DPY30 EHD3 EIF2AK2 FEZ2 FOSL2 GALNT14 GPATCH11 HEATR5B LBH LCLAT1 LTBP1 MEMO1 MRPL33 NLRC4 PCARE PLB1 PPP1CB RASGRP3 RBKS SLC30A6 SPAST SPDYA SRD5A2 STRN SULT6B1 TOGARAM2 TRMT61B TSLIG3A TTC27 VIT WDR43 XDH YIPF4 YPEL5

Column: 12015_2025_10896_MOESM2_ESM.pdf-48-NDUFAF7; 12015_2025_10896_MOESM2_ESM.pdf-497-ENSG00000003509
Genes (44): ABCG5 ABCG8 ARHGEF33 ATL2 C1GALT1C1L CAMKMT CDC42EP3 CDKL4 COX7A2L CYP1B1 DHX57 DYNC2LI1 EML4 EPAS1 GALM GEMIN6 HAAO HNRNPLL KCNG3 LRPPRC MAP4K3 MORN2 MTA3 OXER1 PKDCC PLEKHH2 PPM1B PREPL PRKCE PRKD3 QPCT RMDN2 SIX2 SIX3 SLC3A1 SLC8A1 SOS1 SRBD1 SRSF7 THADA THUMPD2 TMEM178A TMEM247 ZFP36L2

Column: 12015_2025_10896_MOESM2_ESM.pdf-49-ATP6V1E2
Genes (43): ACYP2 ASB3 BCL11A CALM2 CCDC85A CCDC88A CFAP36 CHAC2 CIMIP6 CLHC1 CRIPT EFEMP1 EML6 EPCAM ERLEC1 FANCL FBXO11 FOXN2 FSHR GPR75 GTF2A1L KCNK12 LHCGR MCFD2 MSH2 MSH6 MTIF2 NRXN1 PIGF PNPT1 PPP1R21 PPP4R3B PSME4 RHOQ RPS27A RTN4 SOCS5 SPTBN1 STON1 STPG4 TSPYL6 TTC7A VRK2

Column: 12015_2025_10896_MOESM2_ESM.pdf-50-PAPOLG; 12015_2025_10896_MOESM2_ESM.pdf-499-ENSG00000115421
Genes (44): ACTR2 AFTPH ANTXR1 APLF ARHGAP25 B3GNT2 BMP10 C1D CCT4 CEP68 CNRIP1 COMMD1 DEMA1 DNAAF10 EHBP1 ETAA1 FAM161A FBXO48 GFPT1 GKN1 GKN2 LGALSL MDH1 MEIS1 OTX1 PELI1 PEX13 PLEK PNO1 PPP3R1 PROKR1 PUS10 RAB1A REL SANBR SERTAD2 SLC1A4 SPRED2 TMEM17 UGP2 USP34 VPS54 WDPCP XPO1

Column: 12015_2025_10896_MOESM2_ESM.pdf-51-NFU1
Genes (44): AAK1 ADD2 ALMS1 ANKRD53 ANXA4 ASPRV1 ATP6V1B1 C2orf42 C2orf78 CCT7 CD207 CLEC4F CYP26B1 DUSP11 DYSF EGR4 EMX1 EXOC6B FBXO41 FIGLA GMCL1 MCEE MPHOSPH10 MXD1 NAGK NAT8 NOTO PAIP2B PCBP1 PCYOX1 PRADC1 RAB11FIP5 SFXN5 SMYD5 SNRNP27 SNRPG SPR TEX261 TGFA TIA1 TIMCC TPRKB VAX2 ZNF638

Column: 12015_2025_10896_MOESM2_ESM.pdf-52-STAMBP; 12015_2025_10896_MOESM2_ESM.pdf-501-ENSG00000124356
Genes (42): ACTG2 AUP1 BOLA3 C2orf81 CCDC142 CTNNA2 DCTN1 DGUOK DNAH6 DOK1 DQX1 EVA1A GCFC2 HK2 HTRA2 INO80B LBX2 LOXL3 LRRTM1 LRRTM4 M1AP MOB1A MOGS MRPL19 MRPL53 MTHFD2 PCGF1 POLE4 REG1A REG1B REG3A REG3G RTKN SEMA4F SLC4A5 SUCLG1 TACR1 TET3 TLX2 TTC31 WBP1 WDR54

Column: 12015_2025_10896_MOESM2_ESM.pdf-53-TRABD2A
Genes (43): ATOH8 C2orf68 CAPG CD8A CD8B CHMP3 EIF2AK3 ELMOD3 FABP1 FOXI3 GGCX GNLY IMMT KCMF1 KDM3A KRCC1 MAT2A MRPL35 PLGLB1 PLGLB2 POLR1A PTCD3 REEP1 RETSAT RGPD1 RGPD2 RMND5A RNF103 RNF181 RPIA SFTPB SH2D6 SMYD1 SPMIP9 ST3GAL5 TCF7L1 TGOLN2 THNSL2 TMEM150A TMSB10 USP39 VAMP5 VAMP8

Column: 12015_2025_10896_MOESM2_ESM.pdf-55-AQP7B; 12015_2025_10896_MOESM2_ESM.pdf-504-ENSG00000259916
Genes (45): ACTR1B ADRA2B ANKRD23 ANKRD36 ANKRD36B ANKRD36C ANKRD39 ARID5A ASTL C2orf92 CIAO1 CNGA3 CNNM3 CNNM4 COA5 COX5B DUSP2 FAHD2A FAHD2B FAM178B FER1L5 GPAT2 INPP4A ITPRIPL1 KANSL3 KCNIP3 LMAN2L MAL MRPS5 NCAPH NEURL3 PROM2 SEMA4C SNRNP200 STARD7 TEKT4 TMEM127 TMEM131 TRIM43 TRIM43B VWA3B ZAP70 ZNF2 ZNF514 ZNF892

Column: 12015_2025_10896_MOESM2_ESM.pdf-56-UNC50; 12015_2025_10896_MOESM2_ESM.pdf-505-ENSG00000115446
Genes (44): AFF3 C2orf15 CHST10 CNOT11 CRACDL CREG2 ECRG4 EIF5B FHL2 GPR45 IL18R1 IL18RAP IL1R1 IL1R2 IL33R IL36R LIPT1 LONRF2 LYG1 LYG2 MAP4K4 MGAT4A MITD1 MRPL30 MRPS9 NCK2 NMS NPAS2 PDCL3 POU3F3 REV1 RFX8 RNF149 RPL31 SLC67A2 SLC9A2 SLC9A4 TBC1D8 TGFBRAP1 TMEM182 TSGA10 TSLIG2 TXNDC9 UXS1

Column: 12015_2025_10896_MOESM2_ESM.pdf-57-RGPD3; 12015_2025_10896_MOESM2_ESM.pdf-506-ENSG00000153165
Genes (42): ACOXL ANAPC1 BCL2L11 BUB1 CCDC138 CD8B2 CHCHD5 CKAP2L EDAR FBLN7 GCC2 IL1A IL1B IL36G IL37 LIMS1 LIMS3 LIMS4 MALL MERTK MTLN NPHP1 NT5DC4 POLR1B RANBP2 RGPD4 RGPD5 RGPD6 RGPD8 SEPTIN10 SH3RF3 SLC20A1 SLC5A7 SOWAHC ST6GAL2 SULT1C2 SULT1C3 SULT1C4 TMEM87B TTL ZC3H6 ZC3H8

Column: 12015_2025_10896_MOESM2_ESM.pdf-58-IL36A; 12015_2025_10896_MOESM2_ESM.pdf-507-ENSG00000136694
Genes (40): ACTR3 BIN1 C1QL2 C2orf76 CCDC93 CFAP221 CLASP1 CNTNAP5 CYP27C1 DBI DDX18 DPP10 EN1 EPB41L5 FOXD4L1 GLI2 GYPC IL1RN IL36B IL36RN IL38 INHBB INSIG2 MARCO NIFK PAX8 PSD4 PTPN4 RABL2A RALB SCTR SLC35F5 STEAP3 TEX51 TFCP2L1 TMEM177 TMEM185B TMEM37 TSN ZNG1B

Column: 12015_2025_10896_MOESM2_ESM.pdf-59-ERCC3; 12015_2025_10896_MOESM2_ESM.pdf-508-ENSG00000163161
Genes (46): ACMSD AMER3 AMMECR1L ANKRD30BL ARHGEF4 CCDC74A CCDC74B CCNT2 CFC1 CFC1B FAM168B GPR148 GPR17 GPR39 HS6ST1 IMP4 IWS1 LIMS2 LYPD1 MAP3K19 MAP3K2 MGAT5 MYO7B MZT2A MZT2B NCKAP5 PLEKHB2 POLR2D POTEE POTEF POTEI POTEJ PROC PTPN18 RAB6C RAB6D SAP130 SFT2D3 SMIM39 SMPD4 TMEM163 TUBA3D TUBA3E UGGT1 VMA22 WDR33

Column: 12015_2025_10896_MOESM2_ESM.pdf-60-RAB3GAP1; 12015_2025_10896_MOESM2_ESM.pdf-509-ENSG00000115839
Genes (41): ACVR2A ARHGAP15 ARL5A ARL6IP6 CACNB4 CXCR4 DARS1 EPC2 FMNL2 GALNT13 GPD2 HNMT KCNJ3 KIF5C KYNU LCT LRP1B LYPD6 LYPD6B MBD5 MCM6 MMADHC NEB NMI NR4A2 NXPH2 ORC4 PRPF40A QTMAN R3HDM1 RBM43 RIF1 RND3 RPRM SPOPL STAM2 THSD7B TNFAIP6 UBXN4 ZEB2 ZRANB3

Column: 12015_2025_10896_MOESM2_ESM.pdf-61-GALNT5; 12015_2025_10896_MOESM2_ESM.pdf-510-ENSG00000136542
Genes (45): ACVR1 ACVR1C B3GALT1 BAZ2B CCDC148 CD302 CERS6 COBLL1 CSRNP3 CYTIP DAPL1 DPP4 ERMN FAP FIGN GALNT3 GCA GCG GRB14 IFIH1 ITGB6 KCNH7 LY75 LY75-CD302 MARCHF7 NOSTRIN PKP4 PLA2R1 PSMD14 RBMS1 SCN1A SCN2A SCN3A SCN7A SCN9A SLC38A11 SLC4A10 STK39 TANC1 TANK TBR1 TTC21B UPP2 WDSUB1 XIRP2

Column: 12015_2025_10896_MOESM2_ESM.pdf-62-SPC25
Genes (42): ABCB11 BBS5 CDCA7 CFAP210 CHN1 CHRNA1 CYBRD1 DCAF17 DHRS9 DLX1 DLX2 DYNC1I2 ERICH2 FASTKD1 G6PC2 GAD1 GORASP2 GPR155 HAT1 ITGA6 KLHL23 KLHL41 LRP2 MAP3K20 METAP1D METTL5 METTL8 MYO3B OLA1 PDK1 PHOSPHO2 PPIG RAPGEF4 SCRN3 SLC25A12 SP3 SP5 SP9 SSB TLK1 UBR3 WIPF1

Column: 12015_2025_10896_MOESM2_ESM.pdf-63-ATF2; 12015_2025_10896_MOESM2_ESM.pdf-512-ENSG00000115966
Genes (43): AGPS ATP5MC3 CCDC141 CERKL CWC22 DNAJC10 DUSP19 EVX2 FKBP7 FRZB HNRNPA3 HOXD1 HOXD10 HOXD11 HOXD12 HOXD13 HOXD3 HOXD4 HOXD8 HOXD9 IFT70A IFT70B ITGA4 ITPRID2 LNPK MTX2 NCKAP1 NEUROD1 NFE2L2 NUP35 OSBPL6 PDE11A PDE1A PJVK PLEKHA3 PPP1R1C PRKRA RBM45 SESTD1 TTN UBE2E3 ZNF385B ZNF804A

Column: 12015_2025_10896_MOESM2_ESM.pdf-64-FSIP2; 12015_2025_10896_MOESM2_ESM.pdf-513-ENSG00000188738
Genes (44): AKAP19 ANKAR ANKRD44 ASDURF ASNSD1 C2orf66 CALCRL CAVIN2 CCDC150 COL3A1 COL5A2 COQ10B DNAH7 FAM171B GLS GTF3C3 GULP1 HECW2 HIBCH HSPD1 HSPE1 INPP1 ITGAV MFSD6 MSTN MYO1B NAB1 NABP1 NEMP2 ORMDL1 OSGEPL1 PGAP1 PMS1 SF3B1 SLC39A10 SLC40A1 STAT1 STAT4 STK17B TFPI TMEFF2 WDR75 ZC3H15 ZSWIM2

Column: 12015_2025_10896_MOESM2_ESM.pdf-65-HSPE1-MOB4; 12015_2025_10896_MOESM2_ESM.pdf-514-ENSG00000270757
Genes (46): ABI2 ALS2 AOX1 BMPR2 BOLL BZW1 C2orf69 CARF CASP10 CASP8 CATSPERT CD28 CDK15 CFLAR CLK1 CYP20A1 FAM117B FLACC1 FTCDNL1 FZD7 HYCC2 ICA1L KCTD18 KIAA2012 MAIP1 MARS2 MOB4 MPP4 NBEAL1 NDUFB3 NIF3L1 NOP58 ORC2 PLCL1 PPIL3 RAPH1 RFTN2 SATB2 SGO2 SPATS2L STRADB SUMO1 TMEM237 TRAK2 TYW5 WDR12

Column: 12015_2025_10896_MOESM2_ESM.pdf-66-CTLA4; 12015_2025_10896_MOESM2_ESM.pdf-515-ENSG00000163599
Genes (47): ABCA12 ACADL ADAM23 ATIC BARD1 C2orf80 CCNYL1 CMKLR2 CPO CPS1 CREB1 CRYGA CRYGB CRYGC CRYGD DYTN EEF1B2 ERBB4 FAM237A FASTKD2 FN1 FZD5 ICOS IDH1 IKZF2 INO80D KANSL1L KLF7 LANCL1 MAP2 MDH1B METTL21A MREG MYL1 NDUFS1 NRP2 PARD3B PECR PIKFYVE PLEKHM3 PTH2R RPE SPAG16 TMEM169 UNC80 VWC2L ZDBF2

Column: 12015_2025_10896_MOESM2_ESM.pdf-67-XRCC5; 12015_2025_10896_MOESM2_ESM.pdf-516-ENSG00000079246
Genes (44): AAMP ABCB6 ANKZF1 ARPC2 ATG9A BCS1L CATIP CDK5R2 CFAP65 CNOT9 CNPPD1 CRYBA2 CTDSP1 CXCR1 CXCR2 CYP27A1 FEV GPBAR1 IGFBP2 IGFBP5 IHH MARCHF4 NHEJ1 PLCD4 PNKD PRKAG3 RETREG2 RNF25 RPL37A RUFY4 SLC11A1 SLC23A3 SMARCAL1 STK36 TMBIM1 TNP1 TNS1 TTLL4 USP37 VIL1 WNT10A WNT6 ZFAND2B ZNF142

Column: 12015_2025_10896_MOESM2_ESM.pdf-68-GLB1L
Genes (42): ACSL3 AP1S3 ASIC4 CCDC195 CHPF COL4A3 COL4A4 CUL3 DES DNAJB2 DNPEP DOCK10 EPHA4 FAM124B FARSB GMPPA INHA IRS1 KCNE4 MFF MOGAT1 MRPL44 NYAP2 OBSL1 PAX3 PTPRN RESP18 RHBDD1 SCG2 SCYGR1 SERPINE2 SGPP2 SLC4A3 SPEG SPEGNB STK11IP STK16 TM4SF20 TMEM198 TUBA4A TUBA4B WDFY1
